Paper: PMC9827791
Source: Rummagene, which extracts columns of genes from supplementary tables. Genes are given as human symbols even where the study used another organism, and not in the table's order.

Column: NRR-18-1154.nxml--Gene
Caption: **Additional Table 2**  Information of SNPs included in the calculation of the polygenic risk scorePDBDNFSNCACOMTDRD2DRD3MAO-AMAO-BEIF4EBP2FCHSD1GPNMBGRIN2BHRASHTR2APPARGPRKCAPRKNRICTORRPS6KA2RPS6KB1RPTORCDK5DDCSIRT2SLC22A1SLC6A3SLC7A5SREBF1TBC1D7S100B
Genes (29): BDNF CDK5 COMT DDC DRD2 DRD3 EIF4EBP2 FCHSD1 GPNMB GRIN2B HRAS HTR2A MAOA MAOB PPARG PRKCA PRKN RICTOR RPS6KA2 RPS6KB1 RPTOR S100B SIRT2 SLC22A1 SLC6A3 SLC7A5 SNCA SREBF1 TBC1D7
